Paper: PMC7265345 (part 3 of 9)
Source: Rummagene, which extracts columns of genes from supplementary tables. Genes are given as human symbols even where the study used another organism, and not in the table's order.

Column: 41598_2020_65638_MOESM5_ESM.xlsx-4_E2F8-Gene
Caption: Supplementary Table S5
Genes (2084): AAAS, AAK1, AATF, ABCB7, ABCC12, ABCG4, ABCG8, ABHD12B, ABHD6, ABI1, ABL1, ABLIM2, ABLIM3, ABR, ABRA, ABTB1, ACADSB, ACO2, ACSL4, ACTL6A, ACTMAP, ACTR1B, ACVR1B, ADAD2, ADAM11, ADAMTS6, ADAMTS7, ADAMTS8, ADAP1, ADARB2, ADH1B, ADNP, ADRA1B, ADRB3, AFG2A, AFTPH, AIFM3, AIMP2, AJAP1, AK5, AKAP11, AKNAD1, AKR1C1, AKTIP, ALDH2, ALG3, ALG6, ALG8, ALG9, ALOX12B, ALOXE3, AMIGO1, AMIGO3, AMMECR1, AMMECR1L, AMN1, AMY2A, ANGPTL2, ANK3, ANKRD2, ANKRD30B, ANKRD34A, ANKRD34C, ANO3, ANP32B, ANXA11, ANXA3, ANXA5, ANXA7, AP1M2, AP2M1, AP3M2, APBA3, APBB1, APEX2, APH1A, APOBEC3B, AQP7, ARAF, ARF3, ARHGAP11A, ARHGAP11B, ARHGAP17, ARHGAP26, ARHGDIG, ARHGEF33, ARL2, ARL5C, ARL6, ARL6IP6, ARL8B, ARPP19, ARPP21, ARRB1, ASB2, ASF1B, ASPM, ASTE1, ATAD2, ATAD5, ATF7IP2, ATL1, ATOH7, ATP13A1, ATP1B1, ATP2B1, ATP2B3, ATP2C1, ATP4A, ATP5MK, ATP6V0A1, ATP6V0A2, ATP6V0C, ATP6V0D1, ATP6V1A, ATP6V1B2, ATP6V1C1, ATP6V1C2, ATP6V1D, ATP6V1E1, ATP6V1G2, ATP6V1H, ATP8A1, ATP8A2, ATRIP, ATRNL1, ATXN7L3, ATXN7L3B, AUH, AURKA, AURKB, AVPI1, B3GNT4, B4GALT6, BANP, BARD1, BASP1, BAZ1A, BAZ1B, BBS7, BCL10, BCL2L11, BCL2L12, BCL2L2, BCL7C, BEND3, BEX2, BEX4, BEX5, BIN1, BIRC5, BLCAP, BLM, BLMH, BLOC1S2, BLTP3B, BMP1, BMPR2, BRCA1, BRCA2, BRIP1, BRIX1, BRME1, BRMS1, BRWD1, BSCL2, BSPRY, BTBD8, BTG3, BTN2A2, BTRC, BUB1, BUB1B, BUD13, BYSL, C14orf93, C17orf107, C18orf54, C1D, C1QL3, C1QTNF4, C1QTNF6, C1orf115, C1orf216, C21orf58, C22orf31, C2CD2L, C2orf68, C2orf69, C3orf49, C4orf46, C4orf50, C5orf34, C6orf136, CA11, CA4, CA7, CAB39, CAB39L, CABLES1, CABLES2, CABP1, CACNA1B, CACNA1C, CACNA1F, CACNA1I, CACNA2D3, CACNB2, CACNB4, CACNG3, CAD, CALD1, CALHM1, CALM1, CALM3, CALML3, CALN1, CALR, CALU, CAMK1D, CAMK1G, CAMK2A, CAMK2G, CAMK2N1, CAMKK1, CAMKK2, CAMTA1, CAMTA2, CAPN13, CAPRIN1, CARHSP1, CARTPT, CASP2, CASP6, CBFA2T3, CBFB, CBLL1, CBLN2, CBX2, CBX3, CBX7, CBX8, CCBE1, CCDC137, CCDC138, CCDC14, CCDC15, CCDC150, CCDC18, CCDC28A, CCDC34, CCDC6, CCDC68, CCDC69, CCDC85A, CCDC92, CCDC97, CCHCR1, CCK, CCNA2, CCNB1, CCNB2, CCNDBP1, CCNE1, CCNE2, CCNF, CCNJL, CCNK, CCNY, CD101, CD177, CD200, CD276, CD320, CD99L2, CDC20, CDC23, CDC25A, CDC25B, CDC25C, CDC42SE2, CDC45, CDC50A, CDC6, CDC7, CDCA2, CDCA3, CDCA4, CDCA5, CDCA7, CDCA7L, CDCA8, CDH12, CDH18, CDH24, CDH9, CDK1, CDK17, CDK2, CDKAL1, CDKL2, CDKN2C, CDKN2D, CDKN3, CDS1, CDT1, CELF4, CEND1, CENPA, CENPB, CENPE, CENPF, CENPH, CENPI, CENPK, CENPL, CENPM, CENPN, CENPO, CENPW, CEP135, CEP152, CEP55, CEP78, CERT1, CFC1B, CHAF1A, CHAF1B, CHCHD3, CHD1, CHD5, CHEK1, CHEK2, CHFR, CHIC1, CHMP1B, CHN1, CHN2, CHP2, CHRAC1, CHRM2, CHRNA2, CHRNA5, CHST1, CHST14, CHST15, CHTF18, CIDEA, CIP2A, CISD1, CKAP2, CKAP2L, CKS1B, CKS2, CLCN4, CLDN15, CLDN16, CLEC2L, CLEC4G, CLIP4, CLN3, CLP1, CLRN2, CLSPN, CLSTN3, CLTB, CLTC, CMAS, CMTM1, CMTM3, CNGB1, CNNM1, CNOT10, CNOT6, CNPY4, CNST, CNTLN, CNTN4, CNTNAP1, CNTNAP2, COG4, COL4A1, COL4A2, COPG2, COPS7A, COQ2, CORO6, CPEB1, CPEB3, CPNE6, CPNE7, CPNE9, CPSF3, CPSF4, CPXM1, CR2, CREB3L3, CREB3L4, CREBL2, CREG2, CRELD1, CRH, CRHBP, CRHR2, CRISPLD1, CRY1, CRY2, CRYGN, CRYM, CRYZL1, CSE1L, CSPG4, CSTF1, CSTF2, CTNNAL1, CTNNBL1, CTNS, CTPS2, CTXN3, CUX2, CX3CL1, CYFIP2, CYGB, CYLD, CYP17A1, CYP1A1, CYP20A1, CYP26C1, CYP2C18, CYP2C19, CYP46A1, CYP4A11, CYP4X1, CYP4Z1, CYREN, CYRIA, DAP, DARS2, DAXX, DBF4, DBP, DBR1, DCAF12, DCAF12L2, DCAF13, DCAF15, DCAF6, DCHS1, DCLRE1B, DCPS, DCTN1, DDHD2, DDN, DDX11, DDX20, DDX24, DDX31, DDX52, DDX56, DEFA5, DEFB131A, DEGS2, DEK, DEPDC1, DEPDC1B, DEXI, DGKE, DGKZ, DHFR, DHODH, DHX15, DHX35, DHX40, DHX8, DHX9, DIAPH1, DIAPH3, DIO2, DIXDC1, DKC1, DKK3, DLEU7, DLG2, DLG4, DLGAP2, DLGAP5, DNA2, DNAAF9, DNAJA4, DNAJB11, DNAJC12, DNAJC27, DNAJC5G, DNAJC6, DNAJC9, DNM1, DNM1L, DNMT1, DNMT3B, DOC2B, DOCK9, DOK6, DONSON, DOT1L, DPF2, DPH2, DPM2, DPP10, DPP3, DPP9, DPYS, DRD1, DRD5, DRGX, DSCC1, DSN1, DTL, DTNB, DTYMK, DUS3L, DUSP22, DVL2, DYNC1I1, DYNC2I2, DZIP1L, DZIP3, E2F1, E2F2, E2F5, E2F7, E2F8, ECT2, EDARADD, EDC3, EED, EFNB1, EFR3A, EGR4, EHD3, EHMT1, EIF1AD, EIF2AK1, EIF3B, EIF4A2, EIF4A3, EIF4E1B, EIF4E3, EIF4EBP1, ELAPOR1, ELAVL1, ELF2, ELMOD1, ELN, ELOA, ELOVL7, EME1, EMX1, ENDOU, ENPEP, ENSA, ENTPD3, ENTPD6, ENTR1, EPB41L1, EPHA6, EPHA8, EPHB4, EPHB6, EPHX4, EPN3, EPS15, ERC2, ERCC6L, ERI1, ESCO1, ESCO2, ESPL1, ESYT3, ETAA1, ETS2, ETV1, EVC2, EXD1, EXO1, EXOSC9, EZH2, F2R, FABP3, FADS6, FAIM2, FAM107A, FAM111A, FAM111B, FAM131A, FAM13C, FAM153A, FAM163B, FAM169A, FAM171A1, FAM171B, FAM174A, FAM174B, FAM76B, FAM81A, FANCA, FANCB, FANCC, FANCD2, FANCE, FANCG, FANCI, FANCM, FASTKD4, FBL, FBXL12, FBXL15, FBXL2, FBXL6, FBXO2, FBXO27, FBXO34, FBXO40, FBXO43, FBXO44, FBXO5, FBXO9, FBXW7, FBXW8, FCER2, FEN1, FGF7, FGFR1OP2, FHIP2A, FIBIN, FIGNL1, FIRRM, FKBP10, FKBP1B, FKBP7, FKBP8, FLNA, FLT3, FN3K, FOXD3, FOXM1, FOXN4, FPGS, FRMD8, FRMPD4, FRY, FSAF1, FSHB, FSHR, FSTL1, FSTL4, FSTL5, FUT1, FXYD4, FYRD1, FZD5, G3BP1, G3BP2, GAB1, GABARAPL1, GABBR1, GABPB1, GABRA1, GABRA4, GABRA5, GABRA6, GABRB2, GABRD, GABRG1, GABRG2, GABRG3, GAD2, GALNTL5, GALNTL6, GANAB, GAR1, GARNL3, GART, GAS1, GAS2L3, GATAD2A, GCC2, GDA, GDAP1, GDE1, GDF2, GEMIN4, GEMIN5, GEN1, GFOD1, GGH, GHITM, GINS1, GINS2, GINS3, GINS4, GJB5, GJB6, GJC1, GJD2, GLE1, GLI2, GLIPR2, GLIS2, GLP2R, GLRB, GLS, GLS2, GLT1D1, GMNN, GMPS, GNAI3, GNAL, GNAT3, GNB2, GNB5, GNG13, GNG3, GNG5, GNL2, GNL3L, GNPTAB, GOLGA6L1, GOLGA6L6, GOT1, GOT2, GPC2, GPIHBP1, GPR101, GPR148, GPR149, GPR155, GPR158, GPR161, GPR162, GPR21, GPR22, GPR26, GPR52, GPR6, GPR78, GPR83, GPRASP1, GPRASP2, GPSM2, GPX7, GRAMD1B, GRB2, GREM2, GRIN2A, GRIN3A, GRM1, GRM3, GRM4, GSTO2, GTF2H2C, GTF2IRD1, GTF2IRD2, GTF2IRD2B, GTF3C2, GTSE1, GUCA1C, GUCY1B1, GUSB, H2AC11, H2AX, H2AZ1, H2AZ2, H2BC9, H3-3A, HABP4, HAGH, HAS1, HAS2, HASPIN, HAT1, HAUS1, HAUS5, HAUS8, HBQ1, HCN1, HCRTR2, HDAC1, HDAC11, HDGF, HEATR1, HELLS, HERC3, HINT3, HIP1, HIPK4, HJURP, HK1, HLF, HMG20B, HMGB2, HMGB3, HMGCLL1, HMGN1, HMGN2, HMGXB4, HMMR, HMOX2, HNF4A, HNRNPA0, HNRNPA2B1, HNRNPAB, HNRNPD, HNRNPF, HNRNPH1, HNRNPK, HNRNPL, HNRNPM, HNRNPR, HNRNPU, HNRNPUL1, HOOK1, HOXA1, HOXB3, HOXC4, HPCA, HPCAL1, HPCAL4, HPRT1, HROB, HS3ST2, HS3ST4, HS6ST3, HSD11B1L, HSD17B10, HSPA12A, HTR1A, HTR1E, HTR2A, HTR2C, HTR3A, HTR3B, HTR4, HTR5A, HTR7, HYAL2, HYCC2, ICAM5, IDH1, IDH3A, IDS, IFNA2, IFRD2, IFT56, IFT81, IGF2BP3, IGFBP2, IGSF8, IGSF9, IKBIP, IKBKB, IL12RB2, IL1RAPL2, IL34, ILF2, ILF3, INAVA, ING1, ING3, INPP5A, INPP5F, INPP5J, INTS12, INTS15, INTS4, INTS7, INTS8, INTS9, IPCEF1, IPO4, IPO9, IQCJ, IQGAP2, IQGAP3, IQSEC1, IQSEC2, IQSEC3, IRAG1, IRAG2, ISCU, ISG20L2, ISL2, ISLR2, ITFG1, ITGB3BP, ITPR1, ITPRIPL1, JAG1, JAKMIP3, JPH4, KALRN, KARS1, KATNA1, KBTBD2, KCNA1, KCNA4, KCNAB1, KCNAB2, KCNC2, KCNC3, KCNG3, KCNH3, KCNJ1, KCNJ12, KCNJ9, KCNK1, KCNK12, KCNK4, KCNMA1, KCNQ3, KCNS2, KCNV1, KCTD4, KCTD5, KDELR2, KHDRBS1, KHDRBS2, KHSRP, KIAA0319, KIAA0513, KIAA1958, KIF11, KIF12, KIF14, KIF15, KIF17, KIF18A, KIF18B, KIF20A, KIF20B, KIF22, KIF23, KIF24, KIF2C, KIF3A, KIF3C, KIF4A, KIF4B, KIF5A, KIF5C, KIFAP3, KIFC1, KLC1, KLC2, KLHL1, KLHL2, KLHL3, KLHL38, KLK10, KLK5, KLK7, KNDC1, KNTC1, KPNA2, KRI1, KRT222, KRT27, KRT3, KRT31, KRT33B, KRT81, LAMC1, LANCL1, LARP6, LAS1L, LBR, LCN15, LCN8, LDHD, LDLRAD3, LGI1, LGI3, LHFPL5, LHPP, LHX6, LIG1, LIMA1, LIMD1, LIN7B, LIN9, LIX1L, LMAN2, LMAN2L, LMNB1, LMNB2, LOXHD1, LOXL3, LPA, LPAR3, LPCAT4, LRFN2, LRFN5, LRP5, LRRC42, LRRC45, LRRC59, LRRC7, LRRC8B, LRTM2, LRWD1, LUC7L2, LY6H, LYAR, LYNX1, LYSMD2, LYZL4, MACC1, MACROH2A1, MAD2L1, MAD2L2, MAGEE1, MAL, MAL2, MAML1, MAML2, MANF, MAP1A, MAP2K1, MAP2K4, MAP3K10, MAP7, MAP7D2, MAPK10, MAPK3, MAPK7, MAPK9, MAPRE1, MAPRE3, MARCHF11, MARVELD1, MAS1, MAST3, MASTL, MATK, MAZ, MBLAC2, MBNL2, MBOAT1, MC4R, MCF2, MCF2L2, MCHR2, MCM10, MCM2, MCM3, MCM4, MCM5, MCM6, MCM7, MCM8, MDC1, MDH1, MDK, ME1, MED14, MED17, MED20, MEF2A, MEF2C, MEF2D, MELK, MEN1, MEPCE, MEPE, MEX3A, MEX3C, MEX3D, MFAP2, MFSD6, MICAL2, MIDN, MINDY3, MINK1, MIOS, MKI67, MKS1, MLH1, MMD, MMP14, MMP2, MND1, MNS1, MOAP1, MORC4, MORF4L1, MOS, MOSMO, MOSPD3, MOV10, MPHOSPH9, MPP1, MPP7, MPPED1, MRAS, MRC2, MRO, MRTFB, MSH5, MSH6, MSI1, MSN, MTA2, MTA3, MTBP, MTCH1, MTHFD1, MTMR7, MTUS2, MUSTN1, MUTYH, MXD3, MYADML2, MYB, MYBL1, MYBL2, MYCBP2, MYD88, MYH13, MYH4, MYL2, MYL3, MYO19, MYO9B, MYOM2, MYPN, N4BP2L1, NAA38, NAA40, NAIF1, NALCN, NANP, NAP1L2, NAP1L3, NAP1L5, NAPB, NAPG, NASP, NAV3, NBL1, NCAPD2, NCAPD3, NCAPG, NCAPG2, NCAPH, NCBP1, NCDN, NCEH1, NCOA5, NCOA7, NCS1, NDC80, NDE1, NDEL1, NDFIP2, NDOR1, NDRG3, NDRG4, NDUFA5, NDUFB8, NECAB1, NECAB2, NECAP1, NEDD1, NEDD4, NEFH, NEFM, NEIL3, NEK2, NES, NEURL1B, NEUROD6, NFATC2IP, NFATC3, NGRN, NID1, NIPA1, NIPAL2, NIPSNAP3B, NKAIN2, NKIRAS1, NKIRAS2, NKRF, NME4, NMT1, NOL10, NOL11, NOM1, NONO, NOP14, NOP56, NOP58, NOS1AP, NOTCH1, NOX4, NPBWR1, NPFFR2, NPHS1, NPM2, NPTN, NPTX1, NR2C2AP, NRAS, NRF1, NRGN, NRIP2, NRIP3, NRM, NRXN3, NSD2, NSF, NT5DC1, NT5DC2, NTN1, NUAK1, NUDT1, NUF2, NUP155, NUP160, NUP188, NUP205, NUP210, NUP37, NUP54, NUP62, NUP85, NUP93, NUP98, NUSAP1, NVL, NXT1, OAT, OCA2, OCIAD1, ODC1, ODF2, OGDHL, OIP5, OLFM3, OMP, OPALIN, OPN4, OPRL1, OPRM1, OPTN, OR10A2, OR10G7, OR14I1, OR2L13, OR2T2, OR2T6, OR2W3, OR6A2, ORAI1, OSBPL1A, OTUD1, OXR1, P4HB, PABPC1L, PABPC1L2A, PABPC1L2B, PABPC3, PACSIN1, PAICS, PAIP2B, PAK1, PAK4, PAK6, PALB2, PAPOLA, PARP1, PARP16, PARP4, PASK, PATL1, PAX7, PAXIP1, PBK, PCBP3, PCDHAC2, PCGF2, PCLAF, PCMT1, PCNA, PCP4L1, PDAP1, PDCL, PDE1A, PDE1B, PDE2A, PDE6H, PDIA4, PDIA5, PDK2, PDP1, PDXK, PDZD7, PEBP1, PELI3, PEX5L, PFAS, PFKM, PFN1, PGAP2, PGAP6, PGGT1B, PGLS, PGM2, PGM2L1, PGR, PHACTR4, PHAF1, PHC2, PHETA1, PHF19, PHF6, PHF8, PHTF2, PHYHIP, PI4K2B, PI4KA, PIF1, PIGW, PIK3IP1, PIMREG, PINK1, PIP5K1B, PISD, PITPNM3, PITX1, PKMYT1, PKN1, PKN2, PKN3, PLCL1, PLD3, PLEKHA1, PLEKHA4, PLEKHB2, PLEKHF2, PLEKHG2, PLEKHH3, PLIN1, PLK1, PLK4, PLOD3, PLP2, PLXNA3, PMM2, PNCK, PNKD, PNLDC1, PNMA5, PNMA8A, PNMA8B, PNPLA5, POC1A, POFUT1, POFUT2, POGLUT2, POGLUT3, POLA1, POLA2, POLD1, POLD2, POLD3, POLE, POLE2, POLG2, POLH, POLM, POLQ, POLR1B, POLR2D, POLR3D, POM121C, POPDC3, POT1, POU3F2, PPIP5K1, PPM1A, PPM1D, PPM1G, PPM1H, PPP1R14B, PPP1R16B, PPP1R2, PPP1R7, PPP3CA, PPP3CB, PPP3R1, PPP4C, PPP4R1, PPP4R4, PRB1, PRB2, PRC1, PRCD, PREPL, PRICKLE2, PRIM1, PRIM2, PRKACB, PRKAG2, PRKAR1A, PRKAR1B, PRKCB, PRKCD, PRKCE, PRKCG, PRKCZ, PRKD1, PRKD2, PRKD3, PRKN, PRMT6, PRMT8, PRNP, PRODH2, PROKR2, PRPF3, PRPF38A, PRPF4, PRPF40A, PRPH2, PRR11, PRR14, PRRC1, PRRT1, PRRT3, PRSS3, PSD, PSD3, PSKH1, PSMC3IP, PTBP1, PTCD1, PTEN, PTER, PTGDS, PTGFRN, PTK2B, PTK7, PTPN12, PTPRM, PTPRN2, PTPRR, PTTG1, PUS7, PWWP2B, PWWP3B, PYCR1, PYDC1, QDPR, QSER1, RAB11FIP2, RAB11FIP4, RAB18, RAB37, RAB3A, RAB40B, RAB42, RAB4B, RAB5B, RAB6A, RAB6B, RAB6C, RAB8A, RABGAP1L, RACGAP1, RAD18, RAD51, RAD51AP1, RAD54B, RAD54L, RAF1, RAG2, RAI14, RALY, RAP1GDS1, RAPGEF2, RAPGEF3, RAPGEF4, RAPGEF5, RASAL1, RASGRF1, RASGRF2, RASL10A, RASSF1, RAVER1, RBBP4, RBBP8, RBL1, RBM10, RBM11, RBM12, RBM14, RBM15B, RBM22, RBM28, RBM38, RBMX, RBP4, RCAN2, RCC1, RCC2, RCE1, RDM1, RECQL, RECQL4, REEP4, REEP5, RELA, REPIN1, REPS2, RESP18, RETREG2, RFC2, RFC3, RFC4, RFC5, RFPL2, RFWD3, RFXANK, RGPD4, RGS4, RGS7BP, RIMBP2, RIMS3, RIPK1, RIT1, RMI1, RNASEH2A, RNF11, RNF122, RNF138, RNPEP, RO60, ROGDI, RP2, RP9, RPA1, RPIA, RPN2, RPRD1B, RPS2, RRM1, RRM2, RSBN1L, RSPO3, RTKN2, RTN1, RTN3, RTN4, RTN4RL1, RUFY2, RUMY1, RUMY2, RUMY4, RUNDC3B, RUVBL1, RXFP1, RYR2, S100A1, S100PBP, SAAL1, SAC3D1, SACK1D, SAMD1, SAMD12, SAP30, SASS6, SCAMP1, SCAMP5, SCARF2, SCLT1, SCLY, SCML2, SCN1B, SCN2A, SCN2B, SCN3B, SCOC, SDR16C5, SEC61A1, SEC62, SELENON, SEMA4A, SENP1, SEPTIN4, SERBP1, SERINC1, SERINC3, SERPINA10, SERPINB11, SERPINH1, SERPINI1, SET, SETD3, SETDB1, SF3A2, SF3A3, SF3B3, SF3B4, SFMBT1, SFPQ, SFT2D3, SFTPC, SGIP1, SGMS1, SGSM1, SGTB, SH2B2, SH2D5, SH3BGRL2, SH3GL1, SH3GL3, SH3GLB2, SH3PXD2B, SH3RF2, SH3TC2, SHCBP1, SHE, SHISAL1, SHMT1, SHMT2, SHOC2, SHOX2, SIKE1, SIRPA, SIRPB1, SIRT5, SKA1, SKA2, SKA3, SKP2, SLC12A4, SLC12A5, SLC13A2, SLC16A1, SLC17A7, SLC1A2, SLC22A10, SLC22A6, SLC22A8, SLC22A9, SLC25A12, SLC25A13, SLC25A18, SLC26A8, SLC2A12, SLC2A4, SLC2A4RG, SLC30A3, SLC30A7, SLC30A9, SLC35A4, SLC35F3, SLC38A12, SLC38A8, SLC39A1, SLC39A10, SLC39A12, SLC39A7, SLC3A1, SLC41A3, SLC43A3, SLC46A2, SLC48A1, SLC4A10, SLC4A1AP, SLC4A2, SLC5A7, SLC5A8, SLC6A1, SLC6A13, SLC6A15, SLC6A17, SLC6A20, SLC6A5, SLC6A7, SLC7A14, SLC7A4, SLC9A2, SLC9A6, SLCO1A2, SLCO4C1, SMAD4, SMAD5, SMAP2, SMARCC1, SMARCD1, SMARCE1, SMC1A, SMC2, SMC4, SMC5, SMC6, SMIM43, SMO, SMPD4, SMPX, SNAI3, SNAP25, SNAP91, SNCA, SNCG, SNPH, SNRNP200, SNRNP40, SNRPA, SNRPB, SNRPN, SNURF, SOHLH1, SORBS2, SOX11, SOX12, SOX2, SOX4, SP1, SP3, SPAG5, SPARCL1, SPC24, SPC25, SPIN4, SPINDOC, SPINT2, SPNS1, SPOCK3, SPRR2G, SPRYD3, SPSB4, SRBD1, SRR, SRRM5, SRRT, SS18, SSRP1, SST, SSTR1, SSTR2, SSTR3, SSTR4, ST6GALNAC6, STAG1, STAG2, STAM, STAR, STAT4, STAU2, STEAP2, STIL, STK32C, STK36, STK38, STOML1, STS, STT3A, STX10, STX1A, STX2, STX7, STXBP1, STXBP5, STXBP6, STYK1, SUCLA2, SULT1A1, SULT4A1, SUV39H1, SUV39H2, SUZ12, SV2B, SYCE1, SYCE2, SYDE1, SYN1, SYN2, SYNCRIP, SYNGR1, SYNGR3, SYNJ1, SYNPO2, SYNPR, SYP, SYT1, SYT10, SYT15, SYT5, SYTL2, TACC1, TACC3, TACR2, TACR3, TAF4, TAFA1, TAFA2, TAFA4, TAMALIN, TANC1, TARDBP, TARS1, TBC1D9, TBCCD1, TBX2, TCEAL6, TCERG1L, TCF12, TCF19, TCF3, TCF7L1, TDRD9, TEAD1, TEAD2, TEDC2, TEF, TEKTL1, TENT5A, TERF2IP, TERT, TESC, TEX10, TEX2, TEX261, TFDP1, TGFB1I1, TGIF1, TGIF2, TGS1, THADA, THEMIS, THG1L, THOC1, THOC6, THRB, TIGD5, TIMCC, TIMELESS, TINAG, TIPIN, TK1, TLCD3A, TLCD4, TM2D3, TMC5, TMEM130, TMEM131L, TMEM132D, TMEM209, TMEM215, TMEM233, TMEM25, TMEM39B, TMEM45A, TMEM59L, TMEM79, TMEM97, TMOD2, TMPO, TMUB1, TMX1, TNC, TNFRSF12A, TNFRSF19, TNIP3, TNNT2, TNPO1, TOE1, TOLLIP, TOMM20, TOP2A, TOP3A, TOPBP1, TP53, TP53I13, TP53I3, TP53INP1, TP53TG5, TP73, TPH2, TPPP, TPRG1L, TPX2, TRA2B, TRAF4, TRAF7, TRAFD1, TRAIP, TRAPPC6B, TRHDE, TRIM17, TRIM23, TRIM24, TRIM26, TRIM28, TRIM5, TRIM54, TRIM72, TRIML2, TRIOBP, TRIP10, TRIP13, TROAP, TRPM6, TRPV6, TRUB1, TSEN34, TSPAN19, TSPYL1, TSPYL2, TSPYL4, TSPYL5, TSR1, TSR2, TTC22, TTC27, TTC31, TTC33, TTC7B, TTF2, TTK, TUBA1C, TUBA4A, TUBA8, TUBB, TUBG1, TULP3, TUT4, TXLNA, TYMS, TYRP1, U2AF1, U2AF2, UBE2C, UBE2I, UBE2K, UBE2S, UBE2T, UBR3, UBTD2, UBXN2A, UCK2, UCN3, UHRF1, UIMC1, UMPS, UNC13C, UNG, UNK, UPP2, UQCRB, URB2, UROS, USP1, USP28, USP35, USP39, USP42, USP5, UTP15, UTP20, VAMP1, VAMP2, VANGL2, VDAC2, VEZF1, VIM, VIP, VIPR1, VRK1, VSIG10, VSTM2L, VTI1B, VWA5B2, WBP2, WDHD1, WDR3, WDR37, WDR4, WDR46, WDR5, WDR62, WDR7, WDR76, WDR77, WEE1, WIF1, WNT10B, WRAP53, WRN, WSCD2, XKR5, XPO5, XRCC2, XRCC3, XRCC5, XRN2, YBX1, YES1, YPEL2, YPEL3, YPEL4, YPEL5, YWHAB, YWHAG, YWHAH, YWHAZ, ZBTB12, ZBTB35, ZBTB42, ZBTB9, ZC3HC1, ZCCHC8, ZDBF2, ZER1, ZFYVE27, ZFYVE28, ZIK1, ZKSCAN4, ZKSCAN5, ZMYM1, ZMYND19, ZNF100, ZNF107, ZNF114, ZNF140, ZNF2, ZNF20, ZNF200, ZNF207, ZNF212, ZNF25, ZNF280C, ZNF282, ZNF286A, ZNF3, ZNF300, ZNF311, ZNF365, ZNF367, ZNF398, ZNF408, ZNF43, ZNF45, ZNF473, ZNF480, ZNF483, ZNF530, ZNF540, ZNF548, ZNF558, ZNF559, ZNF599, ZNF608, ZNF672, ZNF682, ZNF700, ZNF706, ZNF765, ZNF766, ZNF800, ZNF831, ZNF837, ZNF878, ZNF90, ZNF92, ZNF93, ZRANB1, ZSCAN21, ZSCAN22, ZSWIM4, ZW10, ZWILCH, ZWINT

Column: 41598_2020_65638_MOESM5_ESM.xlsx-5_Comparisons-FOXM1; 41598_2020_65638_MOESM5_ESM.xlsx-5_Comparisons-E2F1; 41598_2020_65638_MOESM5_ESM.xlsx-5_Comparisons-E2F2; 41598_2020_65638_MOESM5_ESM.xlsx-5_Comparisons-E2F8
Caption: Supplementary Table S5
Genes (348): ACTL6A, ADRB2, ANP32B, ARHGAP11A, ARHGAP19, ARHGAP33, ARL6IP6, ASF1B, ATAD2, ATAD5, AURKB, BARD1, BEND3, BIRC5, BLM, BOP1, BRCA1, BRCA2, BRIP1, BRIX1, BUB1, BUB1B, BUB3, BYSL, C18orf54, C1QTNF2, C4orf46, CARHSP1, CBX2, CCDC138, CCDC14, CCDC34, CCNA2, CCNB1, CCNE2, CCNF, CCT5, CDC20, CDC25A, CDC25C, CDC45, CDC6, CDC7, CDCA3, CDCA4, CDCA5, CDCA7, CDCA8, CDK1, CDK2, CDKN2D, CDT1, CENPA, CENPE, CENPH, CENPI, CENPK, CENPL, CENPM, CENPN, CENPO, CENPP, CENPW, CEP135, CEP152, CEP55, CEP78, CHAF1B, CHEK1, CHRAC1, CHRNA5, CIP2A, CKAP2, CKAP2L, CKS1B, CLSPN, COQ2, CPAP, CRIM1, CTCF, CTNNAL1, CYP27B1, DCLRE1B, DDX11, DEK, DEPDC1B, DHFR, DHODH, DIO2, DKC1, DLGAP5, DNA2, DNAJC9, DONSON, DPF1, DSCC1, DSN1, DTL, DTYMK, DUS3L, DYNC2I2, E2F1, E2F2, E2F8, ECT2, ERCC6L, ESCO2, ESPL1, ETS2, EXO1, EXOSC2, EXOSC9, EZH2, FAM110A, FAM111A, FAM111B, FANCA, FANCB, FANCC, FANCG, FANCI, FBL, FBXO5, FEN1, FIRRM, GABPB1, GAS2L3, GEMIN4, GINS1, GINS2, GINS3, GJC1, GMNN, GTSE1, H2AX, H2AZ1, H2AZ2, H2BC17, H2BC9, HASPIN, HAUS1, HAUS7, HAUS8, HELLS, HIRIP3, HJURP, HMGB2, HMGN2, HNRNPAB, HNRNPL, HPRT1, HROB, IFRD2, INCENP, IPO4, IQCC, IQGAP3, ITGB3BP, KCTD15, KIF11, KIF14, KIF15, KIF18B, KIF22, KIF23, KIF24, KIF2C, KIF4A, KIF4B, KIFC1, LIG1, LIN9, LMNB1, LMNB2, LRRC45, LYAR, MAD2L1, MCM10, MCM2, MCM3, MCM4, MCM5, MCM6, MCM7, MCM8, MELK, MEX3D, MKI67, MND1, MNS1, MXD3, MYB, MYBL1, MYBL2, MYC, MYO19, MYPN, NAV3, NCAPD3, NCAPG, NCAPG2, NCAPH, NCAPH2, NCEH1, NDC80, NEIL3, NEK2, NLE1, NOP56, NOX4, NR2C2AP, NRF1, NRGN, NRIP2, NRM, NSD2, NUF2, NUP155, NUP35, NUP85, NUSAP1, NXT1, ODC1, OIP5, PA2G4, PAICS, PAQR4, PASK, PBK, PCLAF, PCNA, PFAS, PHF19, PIF1, PIMREG, PKMYT1, PLK1, PLK4, PLP2, POC1A, POGLUT3, POLA1, POLA2, POLD3, POLE2, POLQ, POLR1E, PPP1R14B, PRC1, PRIM1, PRR11, PSMC3IP, QSOX2, RACGAP1, RAD18, RAD51, RAD51AP1, RAD54L, RADIL, RANBP1, RBBP8, RBL1, RBMX, RCC1, RFC2, RFC3, RFC4, RFC5, RGS4, RMI1, RNASEH2A, RPIA, RRM1, RRM2, RRP9, RRS1, RTKN2, RUMY1, RUMY2, RUMY4, RYR2, SAC3D1, SACK1D, SAMD1, SCLT1, SCML2, SDC4, SEPHS1, SERPINB7, SHCBP1, SKA1, SKA3, SLC43A3, SMC2, SPAG5, SPC24, SPC25, SPIN4, SRM, SSRP1, STAG1, STAMBPL1, STIL, STXBP6, SUV39H1, TAF5, TCF19, TEDC1, TEDC2, TFAP4, TIPIN, TK1, TLCD3A, TMEM201, TMEM97, TMPO, TNFRSF12A, TOE1, TOP2A, TP73, TPX2, TRAIP, TRIP13, TTF2, TTK, TUBA1C, TYMS, UBE2C, UBE2T, UBIAD1, UCK2, UHRF1, UNG, USP1, USP13, VRK1, WDR4, WDR5, WDR62, WDR76, WRAP53, XRCC3, YWHAH, ZIK1, ZNF367, ZNF530, ZNF551, ZWINT

Column: 41598_2020_65638_MOESM6_ESM.xlsx-1_Upregulated_genes_radiores-Gene
Caption: Supplementary Table S6
Genes (18): ASAH1, BCL6, BTG2, CEBPB, CSPG4, ITGB3, ITGB5, L1CAM, MSI1, NNMT, PARP3, RRM2B, SAT1, TGFB1, TP53BP1, TRPM8, USP9X, VEGFA

Column: 41598_2020_65638_MOESM6_ESM.xlsx-2_Upregulated_genes_and_surviva-Gene_Symbol
Caption: Supplementary Table S6
Genes (41): ACSS2, ADAMTS14, ADAMTSL4, ANKK1, APLP1, C1R, CARD16, CORO2A, CRELD1, CUL7, CYTH4, ELF3, EPS8L2, FAM20C, FNDC4, FUCA1, GHDC, HOXB9, IFI30, KCNN4, LBH, LY96, MXRA8, NACAD, NUDT18, P2RX4, PCOLCE, PDE6G, PTGES, PYROXD2, QPRT, RAET1G, RORC, SEMA3F, SERPINA5, SFN, SGSH, SLC39A4, TMEM150A, TNFRSF11B, TSHZ2

Column: 41598_2020_65638_MOESM6_ESM.xlsx-3_Oncogene_list-Oncogene
Caption: Supplementary Table S6
Genes (692): ABL1, ABL2, ACOD1, ACTN4, ADAM28, ADAM9, ADGRF1, AFDN, AFF1, AFF3, AGAP2, AGFG1, AGRN, AHCYL1, AHI1, AIMP2, AKAP13, AKAP9, AKIRIN2, AKT1, AKT2, AKTIP, ALDH1A1, ALK, ANP32D, AQP1, AR, ARAF, ARHGEF1, ARHGEF2, ARHGEF5, ARID3A, ASCL1, ASPSCR1, ATF1, ATF3, AURKA, AXL, BAALC, BAIAP2L1, BANP, BARD1, BAX, BCKDHB, BCL11A, BCL11B, BCL2, BCL2A1, BCL2L1, BCL2L12, BCL3, BCL6, BCL9, BCL9L, BCR, BIRC2, BIRC3, BIRC5, BLK, BMI1, BMP7, BOC, BRAF, BRD4, BRF2, CABIN1, CAMK1D, CAPG, CARD11, CAV1, CBFB, CBL, CBLB, CBLL1, CBX7, CBX8, CCDC28A, CCDC6, CCN2, CCN4, CCNB1, CCNB2, CCND1, CCNE1, CCNL1, CD24, CDC25A, CDC25C, CDC5L, CDC6, CDH1, CDH17, CDK1, CDK14, CDK4, CDK5R2, CDK6, CDK8, CDKN1A, CDKN1B, CDKN3, CDON, CDX2, CEACAM6, CENPW, CEP43, CFLAR, CHD1L, CHIC1, CHL1, CIP2A, CKS1B, CMC4, CNR2, CNTN2, COPS3, COPS5, CREB1, CRK, CRKL, CRLF2, CROT, CRTC1, CRYAB, CSF1, CSF1R, CSF3, CSF3R, CSNK2A1, CSNK2A2, CT45A1, CTBP2, CTNNB1, CTNND2, CTSZ, CTTN, CUL4A, CUL7, CUX1, CXCL1, CXCL2, CXCL3, CXCR4, CYGB, CYP24A1, DAXX, DCD, DCUN1D1, DDB2, DDHD2, DDIT3, DDX6, DEK, DIS3, DLX5, DNPH1, DPPA2, DPPA4, DSG3, DUSP12, DUSP26, E2F1, E2F3, E2F5, ECHS1, ECT2, EEF1A1, EEF1A2, EEF1D, EGFR, EIF3E, EIF3I, EIF4E, EIF5A2, ELAVL1, ELF4, ELK1, ELK3, ELL, EML4, EMSY, EN2, ENTPD5, ENTREP3, EPCAM, EPHA2, EPS8, ERAS, ERBB2, ERBB3, ERBB4, ERG, ERGIC1, ERVW-1, ESPL1, ETS1, ETS2, ETV1, ETV3, ETV4, ETV6, EVI2A, EVI5, EWSR1, EZH2, FASN, FDPS, FES, FEV, FEZF1, FGF10, FGF3, FGF4, FGF5, FGF6, FGF8, FGFR1, FGFR2, FGFR3, FGFR4, FGR, FHL2, FIP1L1, FLI1, FLT3, FNDC3B, FOS, FOSL1, FOXA1, FOXG1, FOXM1, FOXO1, FOXP1, FOXQ1, FRAT1, FUBP1, FUS, FYN, FZD2, GAB2, GALNT10, GALR2, GATA1, GATA6, GFI1, GFI1B, GLI1, GLI2, GLI3, GLO1, GMNN, GNA12, GNA13, GNAI2, GNAQ, GNAS, GOLPH3, GOPC, GPAT4, GPM6A, GPM6B, GPR132, GREM1, GRK3, GRM1, GSK3A, HAS1, HAX1, HDAC1, HDGFL2, HES6, HHEX, HLF, HMGA1, HMGA2, HMGN5, HNRNPA1, HOXA1, HOXA9, HOXD13, HOXD9, HRAS, HSPA1A, HSPA4, HSPA5, HSPB1, ID1, ID2, IDH1, IFNG, IGF1R, IGF2, IGF2BP1, IKBKE, IKZF1, IL7R, ILK, INPPL1, INTS1, INTS2, INTS3, INTS4, INTS5, INTS7, INTS8, IRF2, IRF4, IRS2, IST1, ITGA3, ITK, JAK1, JAK2, JUN, JUNB, JUND, JUP, KAT6A, KDM2A, KDM4C, KDM5B, KIF14, KIT, KLF2, KLF4, KLF5, KLF6, KLF8, KMT2A, KRAS, KSR2, LAMTOR5, LAPTM4B, LCK, LCN2, LDHB, LEF1, LETMD1, LHX1, LIN28A, LIN28B, LMO1, LMO2, LMO3, LMO4, LMX1B, LSM1, MACC1, MACROD1, MAF, MAFA, MAFB, MAGEA11, MALT1, MAML2, MAP3K7, MAP3K8, MAPRE1, MAS1, MBD1, MCC, MCF2, MCF2L, MCL1, MCTS1, MDM2, MDM4, MECOM, MEF2C, MEFV, MEIS1, MERTK, MET, MFHAS1, MFNG, MIEN1, MITF, MLANA, MLLT1, MLLT11, MLLT3, MMP12, MMS22L, MN1, MNAT1, MOS, MPL, MPST, MRAS, MRE11, MRTFB, MSI1, MST1R, MTCP1, MTDH, MTOR, MUC1, MUC4, MYB, MYC, MYCL, MYCN, MYD88, NAAA, NANOG, NBPF12, NCOA3, NCOA4, NECTIN4, NEDD4, NEDD9, NET1, NFIB, NFKB2, NINL, NKX2-1, NME1, NOTCH1, NOTCH4, NPM1, NRAS, NSD1, NSD2, NSD3, NTRK1, NTRK3, NUAK2, NUP214, NUP98, NUTM1, OLR1, OTX2, PA2G4, PADI2, PAK1, PAK5, PARK7, PARM1, PATZ1, PAX2, PAX3, PAX4, PAX8, PBK, PBX1, PBX2, PCLAF, PDGFA, PDGFB, PDGFRA, PDGFRB, PDZK1IP1, PELP1, PIGU, PIK3CA, PIK3R1, PIM1, PIM2, PIM3, PIR, PITX2, PIWIL1, PLAC8, PLAG1, PLAGL2, PLK1, PLXNB1, PML, PPARG, PPM1D, PPP1R10, PPP1R13L, PPP1R14A, PPP2R1A, PRAME, PRDM10, PRDM12, PRDM13, PRDM14, PRDM15, PRDM16, PRDM6, PRDM8, PRDM9, PRKCA, PRKCE, PRKCI, PRMT5, PSIP1, PSMD10, PTCH1, PTCH2, PTK2B, PTK7, PTMA, PTP4A1, PTP4A2, PTP4A3, PTPN11, PTTG1, PTTG1IP, PTTG2, RAB11A, RAB18, RAB22A, RAB23, RAB8A, RAC1, RAF1, RALGDS, RAP1A, RARA, RASSF1, RBM14, RBM15, RBM3, RBMY1A1, REL, RERE, RET, RFC3, RGL4, RGR, RHO, RHOA, RHOC, RING1, RINT1, RIOX2, RIT1, RNF43, ROCK1, ROS1, RPL23, RRAS, RRAS2, RSF1, RUMY1, RUNX1, RUNX1T1, RUNX3, S100A4, S100A7, S100A8, SACK1D, SAG, SALL4, SART3, SATB1, SBSN, SEA, SEC62, SERTAD1, SERTAD2, SERTAD3, SET, SETBP1, SETDB1, SFPQ, SGK1, SIRT1, SIRT6, SIX1, SKI, SKIL, SKP2, SLC12A5, SLC3A2, SMO, SMR3B, SMURF1, SNAI1, SNCG, SOX2, SOX4, SPAG9, SPARC, SPATA4, SPI1, SPRY2, SQSTM1, SRC, SREBF1, SRSF1, SRSF2, SRSF3, SRSF6, SS18, SSX1, SSX2, SSX2B, STAT3, STIL, STMN1, STRA6, STYK1, SUZ12, SWAP70, SYK, SYT1, TAC1, TACSTD2, TAF1, TAF15, TAL1, TAL2, TALDO1, TBC1D1, TBC1D15, TBC1D3, TBC1D3C, TBC1D7, TBX2, TBX3, TCF3, TCL1A, TCL1B, TCP1, TEC, TFCP2, TFE3, TFG, TGFB1, TGM3, THRA, TKTL1, TLE1, TLX1, TMEM140, TMPRSS2, TNFRSF1B, TNS4, TP63, TP73, TPD52, TPR, TRAF6, TREH, TRIB1, TRIB2, TRIM28, TRIM32, TRIM8, TRIO, TRIP6, TSPAN1, TSPY1, TWIST1, TXN, TYMS, TYRP1, UBE2C, UBE3C, UCHL1, UHRF1, URI1, USP22, USP4, USP6, VAV1, VAV2, VAV3, VIM, WAPL, WNT1, WNT10A, WNT10B, WNT2, WNT3, WNT5A, WT1, WWTR1, XCL1, XIAP, YAP1, YBX1, YEATS4, YES1, YWHAG, YWHAQ, YWHAZ, YY1, YY1AP1, ZBTB16, ZBTB7A, ZFAND4, ZIC2, ZMYM2, ZNF217, ZNF268, ZNF703, ZNHIT6

Column: 41598_2020_65638_MOESM6_ESM.xlsx-4_Oncogenes_DE_UP_and_splicing-Oncogene
Caption: Supplementary Table S6
Genes (67): AGAP2, AHI1, AQP1, ARHGEF2, ARID3A, BAALC, BCL3, BCL6, BMP7, BOC, CBLB, CBX7, CD24, CDKN1A, COPS3, CRTC1, CSF1R, CTSZ, CUL7, DDHD2, ERBB3, FEZF1, FGFR1, FGFR4, FOXM1, FRAT1, FUBP1, FYN, GPM6A, HOXA1, IKBKE, INTS7, JUP, KDM5B, LMO1, LMO2, MACC1, MAF, MCF2, MDM2, MERTK, MFNG, MN1, MNAT1, MRAS, MUC1, NINL, NKX2-1, PARK7, PARM1, PDGFA, PDGFRB, PML, PPP1R10, PRDM6, PTCH1, PTCH2, RBM14, RBM3, SATB1, SRC, SREBF1, SRSF3, SYT1, TEC, TLE1, ZMYM2

Column: 41598_2020_65638_MOESM6_ESM.xlsx-5_Altered_genes_and_inhibitors-Genes
Caption: Supplementary Table S6
Genes (18): AQP1, CSF1R, CTSZ, ERBB3, FGFR1, FGFR4, FYN, IKBKE, KCNN4, KDM5B, LY96, MERTK, PDE6G, PRMT3, PTCH1, RORC, SRC, TEC
